Paper: PMC10805852
Gene lists read by software from the paper's tables and supplementary files (Rummagene). Names were converted to human gene symbols, whatever the organism studied; row order is not kept.

Column: 10549_2023_7157_MOESM1_ESM.docx-6-Gene
Genes (17): SOX15 DIO1 FOXN4 SPINK1 ARC EEF1A2 STUM PCP4L1 CNGA3 PTGDR EPHA6 ANO3 AMBP KRT75 C1orf167 SPRR1B KCNJ6
